Gene lists read by software from the paper's tables and supplementary files (Rummagene). Names were converted to human gene symbols, whatever the organism studied; row order is not kept.

Genes (77): CELF4 HNRNPA1 RBM6 ANKHD1 RBM24 HNRNPK HNRNPCL1 KHDRBS3 KHDRBS2 HNRNPC ZC3H14 MBNL1 KHDRBS1 RBFOX1 HNRNPLL DAZAP1 ZNF638 FXR2 G3BP2 ESRP2 SNRPA RBMS3 QKI MATR3 SART3 CELF6 FXR1 RBM45 SAMD4A PABPC1 RBM5 RBMS1 ZC3H10 CNOT4 SRSF7 RBM8A CPEB2 A1CF PTBP1 HNRNPH2 SRSF1 TUT1 PCBP1 SRSF10 FMR1 RBM3 TIA1 YBX2 RBM4 RBM42 HNRNPA1L2 TARDBP SFPQ FUS PABPC3 PPRC1 CPEB4 IGF2BP2 RALY LIN28A SRSF2 PABPC4 IGF2BP3 PCBP2 RBM28 HNRNPA2B1 HNRNPL ENOX1 PABPN1 SRSF9 YBX1 CELF5 SNRNP70 RBM41 RBM46 U2AF2 PABPC5
Column: 42003_2023_5483_MOESM5_ESM.xlsx-Enriched_in_Low_Expression-Protein_name
Caption: third quartile, whiskers represent minimum and maximum (Q1 – 1.5 * interquartile range and Q**3**)  Supplementary Data 3

Genes (66): HNRNPA1 FXR2 SFPQ RBM4 ZC3H10 RBM42 PABPC3 HNRNPK MSI1 ENOX1 RBM24 PTBP1 DAZAP1 SNRPA RBM8A RBM28 ANKHD1 HNRNPC YBX2 RBM5 LIN28A HNRNPL RBM41 MBNL1 RBM45 PPRC1 IGF2BP3 HNRNPLL CPEB2 U2AF2 CELF6 PCBP2 IGF2BP2 SRSF9 FUS PABPC5 SRSF2 SRSF10 ZC3H14 RALY PABPC1 FXR1 SART3 HNRNPCL1 HNRNPA1L2 HNRNPA2B1 RBM6 PCBP1 ESRP2 PABPN1 SAMD4A CNOT4 SRSF1 ZNF638 CPEB4 RBFOX1 SNRNP70 TIA1 KHDRBS3 YBX1 FMR1 G3BP2 QKI TARDBP KHDRBS1 PABPC4
Column: 42003_2023_5483_MOESM5_ESM.xlsx-Enriched_in_High_Expression-Protein_name
Caption: third quartile, whiskers represent minimum and maximum (Q1 – 1.5 * interquartile range and Q**3**)  Supplementary Data 3

Genes (60): ZCRB1 RBM41 RBM28 TARDBP FUS RBM46 CNOT4 ENOX1 IGF2BP2 KHDRBS1 ESRP2 CELF6 MBNL1 ANKHD1 SRSF2 HNRNPH2 RBM8A SNRNP70 YBX2 KHDRBS2 RBMS1 SART3 PTBP1 LIN28A RBM3 PABPN1 FXR1 G3BP2 HNRNPLL ZC3H10 FXR2 SRSF1 KHDRBS3 ZNF638 PABPC3 SRSF9 YBX1 SNRPA TIA1 SAMD4A RBM6 HNRNPL PABPC5 HNRNPK MATR3 QKI RBM45 RBMS3 RBM42 PCBP1 PABPC1 TUT1 RBFOX1 U2AF2 IGF2BP3 RBM5 FMR1 RBM24 PCBP2 SRSF10
Column: 42003_2023_5483_MOESM5_ESM.xlsx-Enriched_in_Excitatory-Protein_name
Caption: third quartile, whiskers represent minimum and maximum (Q1 – 1.5 * interquartile range and Q**3**)  Supplementary Data 3

Genes (71): HNRNPL HNRNPA1 SRSF10 PABPC3 G3BP2 RBM28 PABPC4 ANKHD1 KHDRBS3 SART3 PCBP1 HNRNPCL1 MSI1 PCBP2 SRSF2 ZC3H10 CPEB2 CELF5 CELF6 YBX1 SRSF9 YBX2 PABPN1 IGF2BP3 HNRNPA2B1 SAMD4A PTBP1 HNRNPH2 ZCRB1 RBM8A QKI SNRNP70 ESRP2 U2AF2 ZNF638 HNRNPA1L2 TIA1 RBM42 SFPQ FXR2 RBMS3 HNRNPC FMR1 CELF4 MATR3 TARDBP SRSF1 RBFOX1 CNOT4 IGF2BP2 SNRPA ENOX1 HNRNPK LIN28A ZC3H14 RBM5 HNRNPLL RBM24 RBM46 MBNL1 RALY RBMS1 PABPC1 RBM6 RBM4 KHDRBS2 CPEB4 PPRC1 PABPC5 RBM41 KHDRBS1
Column: 42003_2023_5483_MOESM5_ESM.xlsx-Enriched_in_Inhibitory-Protein_name
Caption: third quartile, whiskers represent minimum and maximum (Q1 – 1.5 * interquartile range and Q**3**)  Supplementary Data 3

Genes (591): LASP1 SCN1A SF3B3 PGR C11orf68 POLR3D GSKIP NINJ2 YIPF4 LGSN BAIAP2L1 KCNS1 OR2H1 GYPA ZNF691 RABGAP1L H2BC11 C1orf116 SERAC1 PIP4P2 TMEM178B SLC34A2 BEND7 IRS1 UBE2I H2BC15 CPEB4 STK24 MFN2 SCN9A DPY19L3 CCDC90B USP40 TMEM95 CDH5 FST FANCC FSD1L WDFY2 MGAT3 GSPT1 GSTA1 HNRNPUL1 SCUBE1 PDE7A HERC3 ANGPTL4 DSTYK HK2 FLI1 IFNLR1 MEGF9 MRPL54 SERBP1 SH3RF3 GALNT11 BAZ1B EPX KNDC1 MCF2L BARX1 KDSR PAX5 ATP11B KIT BRI3 CFAP44 FRAS1 GNB1L HLF ATP2B2 C19orf44 GRIK2 CEP78 VSIR PDE9A ICOSLG CACNG8 GRXCR1 F2RL1 LYRM7 SP7 IGF1R GRK4 TIMP3 TRIM37 EPM2AIP1 ZNF280D USP15 RYR3 TPGS1 CCDC25 FTO CHD4 SH3PXD2A ZC3H7B CPD SPRR3 TEKT1 GPR132 DTX3L EIF4E3 FANCM SMAD9 HHAT TTC39C GFOD1 ANTXR2 SOX21 SOCS4 ZNF493 ZNF544 OXR1 VKORC1L1 YPEL5 SCARB2 BCAS1 USP46 CRTC1 ZNF414 SPOCK1 PCMT1 LONP2 MYRF PLA2R1 FAXC WSCD1 BTBD6 CDC27 MKX PPP1R9A MGAT1 PCDHB4 NRXN1 ITGA9 RBM41 PTPN21 AKAP10 DSE TSC22D2 FRMD3 PIK3C2A TRIM2 DACT2 HAP1 ARHGEF12 BCL2 UBE2V2 RIMS3 PCDH10 UBAP2L ATP9A SORD JADE1 GTPBP6 PTPRC AMPD2 MTR HSF2BP U2SURP CHD6 TIRAP AKR1C1 KCNJ12 SORCS3 SLC2A13 PUM2 TMEM200C SPRED3 NRARP GDNF NR2F2 ARL5B EMILIN2 PLPP3 PURB TRAF3 LHFPL2 LSMEM2 FBXO31 CFAP74 ABCB5 SURF4 COL8A1 CLIP2 FKTN LPGAT1 LRRC15 ASPH RAD18 CMTR1 NUDT12 TSLP EIF5A2 OBI1 L1TD1 SACK1F SAMD5 ZNF626 RBM4 PPHLN1 AKR1B1 SNX13 PIGP NEDD1 FBXO44 ANP32E TFEC PLK5 LMX1B LIN7C GET4 EPB41L5 CDKN2B GXYLT1 AGTR1 SLC4A4 PLEKHA5 ARL3 SNX16 AKAP19 UBE2QL1 KCNK1 NAA50 CLSTN2 ELP1 UBN2 RAET1G GJA3 CDS2 UNC79 PTEN TWSG1 DIDO1 IGFBP4 CARF ITGAV GDPD4 IDE KIAA0930 PCDHA6 EPB41L1 PRDM5 PIRT FBRSL1 RFX3 CNNM2 CENPN EIF4E SRRM4 TRIM24 GTF2H1 EIPR1 NTN1 FIGN PLEKHG4B SMYD5 PLIN4 GUCY1B1 BMP3 C16orf54 TMEM98 HOXC11 MBOAT2 PPP1R3B CCNT1 RFX7 ICMT MSL2 TACR2 SPATS2 PPP4R2 XAF1 MAP4 CNTN1 MAP1B MLXIP ADARB1 PTPRJ AKAP9 RFLNB PRKG2 ZBED4 ALG14 ETV3 RANBP6 CUL3 ACBD3 RUBCN VNN1 TRAM2 IGF1 PIGK ACAD11 FER PPP2R2B MICB IPO5 NSL1 CFAP299 PTGDR2 ELMO1 PSAPL1 ZNF208 ATXN7L3 SH2B3 PDIK1L NXN SYNGR3 HS3ST1 RBM28 REEP1 NUDT3 MYO9B ZNF771 AP3S2 LHX3 P2RX3 ARRDC3 DCAF4 ZBTB39 KCNC4 ZNF629 ATP8B4 CDC42EP4 GLYAT ZNF592 CNTF TMEM267 DNAJC8 NHLRC2 MTMR6 SEMA3D OLFML2A PIGV CNKSR3 PPARGC1A HELLS LPXN PKD1L2 SFXN2 IL10 BOD1L2 PRSS23 ZKSCAN1 GLCCI1 TDRP LAPTM5 INSL4 LAMB3 MARVELD2 TMEM86A KLF5 IKZF4 MYCBP2 LIN9 AMZ1 ADAM28 RAB22A NUP58 PLEKHA6 KLHL3 SLC6A1 TSPAN14 TPGS2 HACD3 TNRC6B SYNJ1 LRRC8C COCH DNM3 FXYD3 KCNMB4 STON1 PHF21B AGO4 TLK1 CHD5 P2RX7 ECE2 HMGB1 GJA1 MINK1 OSCAR PAEP ITGB6 KCTD20 PEX2 PKHD1 PRKAR1A QSOX1 ZNF169 INPP5F SHISA9 SPRR4 TRIM36 ZNF234 PHF12 KCNK3 LENG8 SDC2 NFAM1 C3orf52 FNBP1L SMIM14 OTUB2 CDYL2 ELF5 FNDC10 RGS17 TMEM106B SCAI CHML TLL2 F2RL3 MUC2 LYRM2 FOSL2 NUDT14 PRPF40A GTPBP2 NME9 MAVS OLFM3 XPO4 MAST3 CD7 MAP2K3 ERICH1 LMBRD2 DNAJC10 PAQR9 SHISA6 RBFOX1 NT5DC3 TUT4 UQCRB TMTC2 PLEKHG3 PKP2 REM2 SNX29 POLI GRM6 RAB6B CACNA2D3 PDCD1 KIAA0319L PCDH7 PDCD5 TMEM196 IRGQ MAPKAP1 IL17A C2orf68 SORCS2 MCF2L2 TBX18 STMN1 TBPL1 MYT1 COG6 INHBA INSR RAP1A AP4S1 ERO1B GRAMD2A GABPB2 NHSL3 APOBEC3C CELF6 CCDC148 CNGB1 ATP6V1A PARP15 ADGRV1 HECA KLF2 NSMCE3 C2CD4A RUNX1T1 MED13 INO80C INPP4A GATD3 KIAA1755 ROR1 HDGFL3 NIPA1 AGFG2 CD96 PCBP3 TRAK1 GSG1L SLC22A2 TMEM63B ALX4 SBF1 GPR88 ARFGAP2 SUSD6 SLC36A2 TRMT9B PARVB PABPN1L SAR1B STX7 LRCH1 SLCO2A1 RANBP10 FAM241A TOLLIP IL17RA ORMDL1 GSTA2 ANO8 VAV2 ALDH3A2 DHRS7B FLVCR1 LRP2BP EXOC6 ARPC4 GMPS CUX1 GNB4 BAZ2A LTN1 GUCY1A2 THRB LILRA6 ASIC2 MAK SLC39A9 RNF130 PARK7 LUZP2 TLCD3A ETF1 BAG2 SLC26A3 DIPK1A IP6K1 STAU2 GPR85 RNF44 CCNA2 DFFA SYT3 PCDH17 CSK EMC3 IKBKB FGD4 IL20RB ABL2 SIRPB1 XKR7 KCNMA1 TTL BRD1 ABHD2 MRPL17 CRIM1 TRPM3 KBTBD11 C10orf71 CEP126 UTP6 CALHM5 ELOVL6 PALM2AKAP2 CPLX2 KNCN DCTN5 PPA2 RBFOX2 MPV17L FARP2 CNTLN ITGB8 RTL8C ENPP5 FRK RNF150 MOBP FMN2 YEATS2 IFNE PPP3CB
Column: 42003_2023_5483_MOESM3_ESM.csv--Gene
Caption: we examined de novo variants identified within annotated 3′UTRs from the whole-genome sequencing of 5**1**  Supplementary Data 1

Genes (592): UTP6 RFX3 FRMD3 PPP1R3B LHX3 ANGPTL4 MINK1 C11orf68 MPV17L PTPRJ TMTC2 MOBP IRS1 GSTA1 P2RX3 PRKG2 PCDHA6 AGO4 TMEM63B IDE ELF5 L1TD1 ALX4 CHD4 GDPD4 SORCS3 IGF1 SORD EIF4E OR2H1 ADARB1 SIRPB1 CD96 FKTN UBN2 CNNM2 FANCC KCNC4 TUT4 QSOX1 LTN1 SNX29 LYRM2 ICOSLG LIN9 CEP78 PCMT1 ZBED4 OSCAR INO80C FLVCR1 CFAP299 TOLLIP EPX CUL3 TRAK1 SP7 C2orf68 BTBD6 HNRNPUL1 C16orf54 BAIAP2L1 HELLS DIPK1A ITGB8 PDE7A TRAF3 SYNGR3 C1orf116 TSPAN14 MEGF9 RAET1G ETF1 PLEKHA5 PSAPL1 LPGAT1 RABGAP1L ADGRV1 GTF2H1 REM2 SRRM4 CCNA2 TIMP3 SCUBE1 RNF130 YPEL5 CNGB1 NT5DC3 LGSN BCL2 POLI PLEKHG4B SLCO2A1 TMEM178B RANBP10 KBTBD11 ZNF234 WSCD1 U2SURP PABPN1L CACNG8 ITGAV HHAT KLF5 PTEN COG6 SNX16 ATP9A OLFML2A GLCCI1 GALNT11 KCTD20 CLIP2 CARF SH2B3 MTR FMN2 MRPL17 ANP32E LRRC15 MKX YEATS2 CEP126 EIF4E3 FRAS1 NTN1 ZNF414 FLI1 KCNJ12 PPP4R2 CELF6 LAMB3 KCNMA1 BCAS1 PIP4P2 SLC22A2 AP3S2 NME9 KDSR KLF2 MYO9B KCNK1 FIGN TTC39C ROR1 PPA2 ABL2 GTPBP2 PIK3C2A C2CD4A PLPP3 TRAM2 LMX1B RBM41 TRIM24 ATP6V1A CDC27 SAR1B NINJ2 SLC26A3 NUDT12 STAU2 CNTN1 STON1 MYRF GRK4 EIF5A2 GMPS PLA2R1 PTPN21 ACAD11 IL10 MGAT3 TMEM267 RTL8C ERO1B AGFG2 IP6K1 ITGB6 TMEM196 HMGB1 LRCH1 NSL1 TRIM2 FBXO44 GRAMD2A VAV2 TPGS2 MYT1 CHD6 ARL3 F2RL3 FAM241A ETV3 ACBD3 USP46 NIPA1 MAP2K3 UBE2QL1 LONP2 MFN2 EPB41L1 RNF150 FBXO31 USP15 RAB6B BARX1 FNBP1L CCDC90B HOXC11 OTUB2 PRKAR1A IL20RB PAX5 UBE2I SPRR3 PCDH7 NRARP DTX3L NR2F2 ASPH NFAM1 DHRS7B ELP1 SOCS4 CCNT1 BOD1L2 RFX7 DNAJC8 TPGS1 AKAP9 SH3RF3 IKZF4 NXN C10orf71 UBAP2L SMYD5 KNCN ZNF771 RAD18 SHISA9 SURF4 APOBEC3C AKR1C1 PTPRC MRPL54 PPARGC1A PUM2 ICMT RBM4 ARL5B NHLRC2 YIPF4 SYT3 GPR85 PPHLN1 SAMD5 ALDH3A2 SORCS2 SPATS2 SF3B3 IKBKB ASIC2 MGAT1 KNDC1 CALHM5 PARVB IGFBP4 FANCM GJA3 DCAF4 GPR88 OBI1 MAST3 SUSD6 CPEB4 SACK1F CNTLN MCF2L KCNMB4 GJA1 FXYD3 LIN7C PLK5 RUNX1T1 EPM2AIP1 BAG2 SBF1 FST TLL2 SLC36A2 PCDH17 SPOCK1 RANBP6 VSIR IGF1R SLC39A9 RBFOX1 CENPN PPP2R2B GNB1L CHML XPO4 NRXN1 DFFA ATXN7L3 LYRM7 GLYAT CPLX2 MTMR6 H2BC15 BRI3 OXR1 SLC2A13 GTPBP6 STMN1 GSKIP DNM3 DCTN5 SLC4A4 IFNE NEDD1 MAP4 PDE9A RAB22A ZNF493 LILRA6 HSF2BP HECA PKD1L2 DSE MAVS UNC79 SPRED3 LRRC8C LHFPL2 STX7 PDCD5 PALM2AKAP2 ADAM28 FNDC10 PEX2 PARK7 CUX1 ENPP5 ITGA9 NUDT14 MAK CHD5 TRIM37 TEKT1 OLFM3 UBE2V2 CSK CNKSR3 DNAJC10 SLC6A1 PRPF40A GDNF ZNF592 ATP2B2 SCAI RYR3 ARHGEF12 TRIM36 PDCD1 RFLNB F2RL1 PGR INHBA EIPR1 CFAP44 GET4 CD7 SCN9A GSG1L EMC3 VNN1 ZNF544 IL17A ZNF629 ZBTB39 FBRSL1 PRSS23 SPRR4 COL8A1 ORMDL1 CDYL2 MAPKAP1 TWSG1 AKR1B1 HDGFL3 GRM6 WDFY2 INPP5F CRIM1 ARPC4 GATD3 SYNJ1 SCN1A MED13 RIMS3 FGD4 HS3ST1 SERAC1 ERICH1 CFAP74 TSC22D2 ANTXR2 CLSTN2 TRMT9B LSMEM2 TTL ELOVL6 XKR7 EXOC6 FTO LENG8 CDH5 RBFOX2 PPP1R9A AKAP10 HAP1 STK24 KCNS1 SOX21 SEPTIN9 EPB41L5 BEND7 MAP1B ELMO1 TMEM95 C3orf52 KLHL3 AP4S1 SCARB2 CCDC25 ARRDC3 JADE1 HK2 NSMCE3 TLK1 GFOD1 GUCY1B1 KIAA0930 TLCD3A CNTF NHSL3 PLEKHG3 PIRT LASP1 ZNF280D MBOAT2 RAP1A CDC42EP4 IRGQ GPR132 POLR3D AMZ1 IL17RA IFNLR1 RBM28 BAZ1B GXYLT1 MLXIP PARP15 ZNF208 ZKSCAN1 TMEM86A MCF2L2 NUP58 RUBCN SLC34A2 GRIK2 ALG14 ABCB5 VKORC1L1 ANO8 NAA50 HERC3 SNX13 P2RX7 ECE2 ZNF691 REEP1 UQCRB H2BC11 AKAP19 GUCY1A2 LUZP2 BAZ2A FSD1L DSTYK PAQR9 DIDO1 PCBP3 USP40 PAEP CCDC148 MUC2 INPP4A CACNA2D3 LRP2BP EMILIN2 CRTC1 INSL4 PCDH10 PIGP MYCBP2 GRXCR1 AMPD2 THRB PURB ZNF169 SHISA6 GSTA2 CPD TACR2 FER AGTR1 SFXN2 TMEM98 PIGK FRK TFEC LMBRD2 TMEM200C SEMA3D RGS17 CMTR1 SDC2 SH3PXD2A HACD3 GSPT1 INSR TDRP DACT2 LAPTM5 KCNK3 IPO5 PIGV PKP2 TRPM3 CDKN2B SMAD9 PCDHB4 ATP8B4 ATP11B MICB CDS2 TMEM106B ZC3H7B TBX18 BRD1 TBPL1 TNRC6B PHF12 TSLP KIAA0319L PDIK1L PHF21B MARVELD2 FAXC ZNF626 PTGDR2 XAF1 TIRAP PRDM5 KIAA1755 BMP3 GNB4 ABHD2 HLF KIT PLEKHA6 MSL2 GABPB2 C19orf44 LPXN COCH PPP3CB NUDT3 SERBP1 FARP2 DPY19L3 PLIN4 ARFGAP2 SMIM14 GYPA PKHD1 FOSL2 RNF44
Column: 42003_2023_5483_MOESM3_ESM.csv--ensembl_gene_id
Caption: we examined de novo variants identified within annotated 3′UTRs from the whole-genome sequencing of 5**1**  Supplementary Data 1

Paper: PMC10641075
